Paper: PMC12828040
Gene lists read by software from the paper's tables and supplementary files (Rummagene). Names were converted to human gene symbols, whatever the organism studied; row order is not kept.

Column: 41419_2025_8287_MOESM1_ESM.pdf-3-Antibodies
Genes (12): CDK4, BRCA1, CHEK2, CDK2, TCEAL1, MRE11, CDK6, ATF3, RAD51, RAD50, E2F1, CHEK1
